Paper: PMC5964252
Source: Rummagene, which extracts columns of genes from supplementary tables. Genes are given as human symbols even where the study used another organism, and not in the table's order.

Column: 41467_2018_4356_MOESM5_ESM.xlsx-Supplementary_Data_File_2-Unnamed_4
Caption: fusions were identified in cell lines or PDX models (Supplementary Fig. 3d, Supplementary Data **2**)  Supplementary Data 2
Genes (407): BUB3 NUBPL PCM1 USP13 RPLP0 XPO5 MARCHF5 ITGAX SMYD3 NIPA2 NRIP1 TRABD DDX42 FANK1 SF1 CLEC16A STAG1 ATXN2L VCAN LRPPRC STYXL1 TMEM244 DYNC1H1 TIMM23B CD274 QTRT1 FOXK2 IRF4 ARHGEF18 SH3GL1 DENND1C PSMB8 LY96 OSR1 MT-CO1 SH3TC1 P2RY8 RAP1GDS1 SPON2 RPS3 LRRN3 IDH3A UNC13D PDGFRB ATF6B RUFY1 CCDC32 RNF19A GPR141 ZNF133 CNOT1 ETV6 SLC1A5 DDX5 WDR5 CHD8 HDLBP ARHGAP11B CALM3 TOPBP1 CTSH PLXDC1 USP36 PGM2 VIM RGP1 MANBA IL1R1 IL2RA DBF4 FTL AGFG1 TRAPPC11 LEPR FBRSL1 IRF3 YIPF6 PGS1 VGLL4 NUP210 EWSR1 HSPBP1 LYPLAL1 CWC25 ZDHHC20 TASOR2 DNASE1L1 LIF SLC27A4 ELMO1 RNF126 C19orf25 TPX2 SND1 SMYD2 APC HNRNPR RP9 SREBF2 GNPAT PRR4 HLA-DMA RBBP7 MT-ATP6 EFCAB11 ABHD14B PDE3B YTHDF2 NOP53 UBN2 DHRSX ELL PCCA SRRM1 NSMCE2 DENND1A CAPZA2 EEF2 CTCF MYO1G MACF1 ORMDL1 SINHCAF YTHDC2 TBL1XR1 KDM5A RPS19 SERPINA1 TAF1D SATB2 BCAS1 MTFR1 LDLRAD3 XRN1 TRIM52 PLPBP RPS11 RNF115 RABAC1 MT-CO3 TIMM13 WDHD1 PTMA SCAF8 CAPS2 FOXK1 FLNA ASMTL ADAM9 RLF ENTREP3 ACTR3C KCNAB2 GGPS1 FARSB RSRC1 ARMH4 WIPF1 MT-ND6 ANXA6 NSD1 TRA2A ITGB2 LIX1L AP3D1 CUL1 HINFP SUN1 EPS15L1 CTDSPL2 ITPA PACS1 PDGFRA TIMM23 NIN RAD51 XRN2 RPL22 R3HDM1 TMEM14B NINJ2 CCNT2 SLC44A2 KCNK9 NELFCD RPL5 ZNF407 FRYL CRB1 ATXN7 CLEC2D TSHR PRKRIP1 MBNL1 PDK1 RPL3 HSP90AB1 DNAJC2 CERS4 REV3L USP54 MTMR4 IKZF2 HUWE1 TP63 DENND6B VPS4B MOB3A KIF27 TMSB4X AEBP2 DHRS4L2 IKZF1 IST1 RPS7 HECTD1 ANKS1A NCOR2 SUPT3H PCDH15 RPS29 RHOG HDAC4 RPL10 TREX1 RIPK1 FRMD4B TNFAIP8 CCDC122 DCUN1D2 NOC4L PNISR ASPH MB21D2 PTPN12 KIAA1217 RPL12 TTI1 GIGYF2 MDM2 JSRP1 SKAP1 SHKBP1 GJA9 HPS1 MAP2K4 GDAP1 DNMT1 ADAMTS6 SZT2 LUC7L2 EIF3G WSB1 STK38L MAP2K5 KLRC4-KLRK1 NR3C2 DHX15 DRC9 ZNF655 RBM12B TET3 HIF1A PABIR2 CARD19 FBXW2 HIPK2 SLC35A4 ALPK2 WDR18 MARK3 CCDC9 SMC4 TRMT1L GEN1 SOCS2 PDE4D WWOX TDRD9 NFATC2 ZFYVE27 HLA-DQB1 SCMH1 KANSL1 FLYWCH1 MAEA NAALAD2 ZNF654 NEK1 HMGB2 GGACT HSPD1 DOCK5 GAB2 RPL15 EXOC4 CDH18 B2M UTRN AARS1 PRDX2 DYNLT1 CHD2 IARS1 RPS14 GPHN JAK2 NPM1 RPAIN TRIP13 SF3B1 NCOR1 JARID2 MT-ND4 PRPSAP2 PIP4K2A COA1 PRRC2A NDUFS2 RUNX1 RPL4 RPUSD3 SLC25A12 RAB3GAP1 TTLL3 OAZ1 ERO1A GLS SQOR TMEM107 MEAK7 PABPC1 RCC1 SLC38A9 PAXIP1 ZC3H15 ATR WDR45B GAPDH MPRIP SNX4 UBXN7 NUDT1 ZMIZ1 EIF1 EVL NSRP1 SWT1 RACK1 CTSL VTI1A MARCHF6 REL CHSY3 SP100 VPS8 BICRA CPSF6 RFTN1 DCAF7 PRKDC AP4B1 VWA8 PRRC2C TMEM181 FARS2 ZC2HC1A FUBP1 BLK SLC25A32 SRSF9 NUP133 QSER1 VWDE NAA16 SLC9B2 CYBC1 PPP1CC POLE4 OTUD5 CD53 RBM45 MT-ND3 AKAP8 RABGAP1L MT-ND5 NUCKS1 EIF3H OGFR MEGF8 FBXO46 ALG13 ABCF1 GTF2H4 FNDC3B GOSR2 MTFR1L RPL30 NOL10 QKI TAF3 ANKRD11 GNA12 ARPC1B PFKFB3 ZEB2 XRCC6

Column: 41467_2018_4356_MOESM5_ESM.xlsx-Supplementary_Data_File_2-Unnamed_7
Caption: fusions were identified in cell lines or PDX models (Supplementary Fig. 3d, Supplementary Data **2**)  Supplementary Data 2
Genes (418): CRADD BATF ANKIB1 MCM7 LDHA LDHB RUNX2 AGPAT2 HBE1 ARMH3 MBNL1 NRROS ACTG2 CC2D1A HMGB2 RFXAP HM13 HMHB1 AKAP8L MYL6B HSP90AB1 PSMA3 TBL1XR1 ENTREP2 RPL12 ERCC6L SF3B3 CCDC137 DENND1B YWHAH WDR45B HDC MTX2 ATP5PF EMID1 EIF3A DEFB118 POT1 HACE1 ZNF395 CCDC91 NDUFA10 ADAP1 MT-ND4 IL1R2 MSX1 CABIN1 CDV3 SLTM SLC13A2 PPIA SET MBNL2 IL15 RPS19 PTCD3 NSL1 XRCC4 WDPCP RHBDL2 CHMP1A DDX1 DENND3 HSPD1 FBRSL1 TMBIM6 PHC3 TMSB4X B2M ACTR2 FAM171B STAG1 GSE1 JUP UBA3 CSPP1 LRPPRC SRPK1 RAD21 ZSWIM6 PICALM MIA2 CNFN GRID1 ARHGAP18 CENPV U2SURP CDK5RAP2 GANAB RPS11 YJU2B GINS3 PPA2 SIRPG MEGF8 RHOA PHF14 BAZ1B WNK1 IMMP2L ABHD12 SH3BP2 HSD17B4 HYDIN GDI2 WDR37 MT-CO3 TMEM243 MICU2 MBD2 TBCD MTCH1 RPL23 UBB UBC PRAMEF20 TTC3 VPS52 CFLAR RPL18A RPL35A ISY1 QTGAL AP3B1 CCT4 RNF149 PITPNA HLA-DPB1 SUMO2 RNF2 SYTL3 SRP9 RPL28 ZNF678 CTBP1 TRMT1L CLEC3A KCNQ5 TEX101 RAB5B THUMPD3 DUSP22 CAST THAP4 CSDE1 GNB1 CD74 BCL6 UBE2J1 LDLR BSG DCUN1D4 OCIAD1 EZH2 DHX34 NUDCD3 RNASEH2B RAB1A DDX39A GRIP1 EXOC2 PSMA1 SLC22A31 CDCA7 CHAF1A TMA16 RPL5 MACO1 SWT1 FDFT1 ZNF346 LAG3 MYL6 WNK2 TMEM212 LRP1 ACOT7 U2AF1 TACC2 MSRB2 RPS28 RER1 PLA2G6 TSPAN9 PGAP6 FKBP8 NDUFC2 MAN2A1 PCSK5 BCAN TRAPPC9 NFX1 MID1 GZMB PRPF6 ELOVL1 ARL17B TP63 ARMC10 UTP4 SKA3 R3HDM1 POLA1 YBX3 PCM1 SHKBP1 LEMD3 NCAM2 FBXL17 SMCO2 NFATC1 MPST ATP8A2 PRR5L SOCS4 RPS27 KIF11 UBL5 DAZAP1 FUS RNPC3 PLEKHG2 FKBP1A ATP5F1C SLC5A12 GMPS KANSL2 DEMA1 ENOX1 KANSL1L SEPTIN4 COTL1 CARHSP1 TMPRSS4 IDH3A RAP1A CASC3 STARD13 THADA GTPBP3 NFKB2 HSPA5 FOXK2 TPX2 COX11 MSL2 ADD2 FBP1 MT-CO1 IFT56 RAP1B BCHE MT-ND4L CNDP2 GSPT1 ZNF195 FLT3LG PHLDA3 POLR2J DYNC1LI1 MYCL TATDN3 CBX3 ADAM22 EEF1D TULP4 PTPN1 DTNBP1 PPP2R5C ILF3 LMBRD1 TMBIM4 HNRNPC MAN1C1 EFNA5 KBTBD2 PATL2 NAMPT PSMG2 SMYD3 PLEKHO2 LRR1 CMC4 FIP1L1 NDUFV1 RBM17 TTC29 NDUFS7 CCNI SNN CAP1 RFC5 MT2A GNAS TFDP1 MT-ATP8 MT-ATP6 EIF5 TBC1D7 TAF13 HLA-B SCAMP3 MBOAT1 ACBD6 EIF4G2 PALM NOC4L MT-CO2 APOLD1 UBE2D3 PARP4 ALK NME8 CCDC149 THOC7 NCOR2 NPM1 TNPO2 CNTNAP2 RPLP2 EIF3B RRP15 TAB2 RGS6 BTBD2 NRXN3 IVNS1ABP FGF12 SH3YL1 FLG2 PSMB7 VDAC3 VPS36 EEF1A1 TSPAN4 PPP2R2A MT-ND2 ACTB NSUN2 ARHGAP15 LGALS1 RPS16 SRGAP2B CPLX4 JAK2 TMEM237 ACBD4 YBEY STK24 POLI TYK2 TCEANC MT-ND1 CCDC126 SORCS1 PSMB8 SOX5 PAPOLG NEBL GRK5 BUB3 CD53 RPL17 SUSD3 NARF TXNDC16 GPHN TBC1D5 TPD52 FER1L6 KLC1 SH2D4A RACK1 LMNB1 EVL RPS18 MYH7 PCCA TAF12 HABP4 CEACAM8 ITGA4 RPL14 RGS1 PDGFRB PDE7A CDADC1 DDX19A SLC6A8 KPNA7 SDCCAG8 GAPDH NT5C2 INSIG1 PRKCH DCAF8 RHOT1 COX4I2 NT5M CCNT2 GLCCI1 BTBD10 RTF2 MTHFD2 RBCK1 QTMAN HMGB1 NSMCE2 TAF1D SECISBP2L SPMIP7 WWOX HP1BP3 RPS27A IFI6 EZR RPAP1 GAK

Column: 41467_2018_4356_MOESM12_ESM.xlsx-Mutations_PDX-Canonical_Hugo_Symbol
Caption: Supplementary Data 9
Genes (126): PLCG2 KMT2D FYN STAT3 BACH2 ATG5 ZFHX3 EZH2 PRDM1 FNBP4 POTEE SOCS1 NOTCH3 ARID2 H1-4 PARD3 DNMT3A GNB1 PDGFC SH2B3 VAV1 RB1 FAT4 NOTCH1 CD28 CMYA5 CNOT4 USP8 CD58 PTPRD BCR APC SYNE1 IKZF1 KDM4C MAZ NCKAP5 ALPP RUNX1 KRAS MYD88 PRDM16 TNFRSF14 TBL1XR1 CREBBP TET2 NT5C3A PKHD1 KMT2C CARD11 HIVEP1 IL7R ASXL1 ETV6 NLRP7 SGK1 CD36 DNAH5 CSMD3 H3C13 THSD7A PLCG1 NCOA3 NOTCH2 SMARCA2 SMC3 MAGEC1 ATP6AP1 DENND1B ARID1A MGAT4C BTK FAT1 JAK1 ATM UNC80 PCMTD1 JAK3 MYH9 RRAGC MUC12 PDE4DIP BCL11A CTCF ID3 DDX3X SETD2 TTC28 EBF1 LILRB1 PIK3CD PLXNC1 FBXW7 TP53 HERC1 CHSY3 RELN MUC17 FOXO3 TACC2 RNF213 GATA3 NT5C2 KIF7 H1-2 ALMS1 MKI67 CCND3 EPHA7 ALK HMCN1 MEF2C RHOA STAT6 ADAMTS9 GNAS TYRP1 PCLO ARID1B IL6R PASD1 MUC5B CCND1 STAT5B IKZF2 KIT

Column: 41467_2018_4356_MOESM12_ESM.xlsx-SNP_filtered-Canonical_Hugo_Symbol
Caption: Supplementary Data 9
Genes (110): CD58 PCLO MGAT4C JAK3 NT5C2 CD28 ALMS1 VAV1 CTCF KDM4C NOTCH3 MAZ SMARCA2 JAK1 IKZF2 MUC12 GNB1 MEF2C PASD1 NOTCH1 LILRB1 ETV6 STAT6 PIK3CD IL6R ADAMTS9 TYRP1 SMC3 CD36 ARID1A SH2B3 ALK KMT2D TBL1XR1 TET2 HIVEP1 BCR RHOA CREBBP NLRP7 TACC2 PDE4DIP MKI67 CSMD3 SETD2 STAT3 PARD3 UNC80 DDX3X POTEE CNOT4 KIF7 IKZF1 PRDM1 GATA3 NT5C3A PDGFC KIT H1-2 USP8 NCKAP5 SOCS1 ARID1B EPHA7 SGK1 DENND1B H1-4 MUC17 CCND1 STAT5B GNAS FNBP4 ASXL1 HMCN1 ATM SYNE1 RUNX1 ATG5 FOXO3 KRAS TTC28 PKHD1 HERC1 PLXNC1 EBF1 DNMT3A BACH2 FBXW7 FAT4 PLCG2 DNAH5 PRDM16 PLCG1 ARID2 CARD11 FAT1 ATP6AP1 KMT2C RRAGC PTPRD ZFHX3 RELN BCL11A H3C13 EZH2 NCOA3 MAGEC1 MYH9 RB1 FYN

Column: 41467_2018_4356_MOESM4_ESM.xlsx-Supplementary_Data_File_1-Unnamed_2
Caption: data from 20 cell lines. We identified recurrent amplifications and deletions, including deletions of 9p2**1**  Supplementary Data 1
Genes (8): CR1L C4BPB PFKFB2 CR2 YOD1 CD55 CR1 C4BPA

Column: 41467_2018_4356_MOESM4_ESM.xlsx-Supplementary_Data_File_1-Unnamed_3
Caption: data from 20 cell lines. We identified recurrent amplifications and deletions, including deletions of 9p2**1**  Supplementary Data 1
Genes (6): ETAA1 SPRED2 DNAAF10 C1D ACTR2 MEIS1

Column: 41467_2018_4356_MOESM4_ESM.xlsx-Supplementary_Data_File_1-Unnamed_4
Caption: data from 20 cell lines. We identified recurrent amplifications and deletions, including deletions of 9p2**1**  Supplementary Data 1
Genes (37): HOXB4 PNPO HOXB5 CALCOCO2 GIP NPEPPS LRRC46 HOXB9 SKAP1 COPZ2 SP2 KPNB1 PRAC2 HOXB2 SP6 TBX21 HOXB3 HOXB1 MRPL10 CDK5RAP3 PRR15L OSBPL7 TBKBP1 SNX11 HOXB7 CBX1 ATP5MC1 HOXB8 TTLL6 NFE2L1 SNF8 PRAC1 SCRN2 HOXB13 IGF2BP1 UBE2Z HOXB6

Column: 41467_2018_4356_MOESM4_ESM.xlsx-Supplementary_Data_File_1-Unnamed_5
Caption: data from 20 cell lines. We identified recurrent amplifications and deletions, including deletions of 9p2**1**  Supplementary Data 1
Genes (112): LY6G6F TRIM39-RPP21 MDC1 EGFL8 LY6G5B SKIC2 HSPA1B CFB NOTCH4 PPP1R18 FLOT1 PSORS1C2 CCHCR1 NEU1 MUC22 HLA-DQA2 C4B VARS2 AGER SFTA2 PBX2 HLA-DQB2 DHX16 POU5F1 VARS1 NCR3 PPT2 TNF C6orf15 NFKBIL1 ATP6V1G2 TRIM15 MCCD1 LTA PSORS1C1 TRIM39 HLA-DQA1 NELFE MICB CLIC1 C6orf136 MUC21 DDX39B SLC44A4 APOM DDAH2 HLA-DRA CDSN DXO MICA TNXB HLA-DRB5 HLA-C PPP1R10 CYP21A2 HLA-DOB LST1 TCF19 FKBPL ATF6B CSNK2B HLA-B HLA-E AGPAT1 TRIM26 ABCF1 GNL1 GPSM3 AIF1 C2 ZBTB12 MPIG6B MSH5 MUCL3 C4A HLA-DRB1 IER3 PSMB9 RPP21 BTNL2 TAP2 ATAT1 EHMT2 ABHD16A LY6G6C LY6G5C LTB HLA-DMB GTF2H4 TSBP1 HLA-DMA PRR3 PRRC2A HLA-DQB1 HSPA1L GPANK1 SAPCD1 TUBB WHR1 PRRT1 TAP1 HSPA1A LY6G6D VWA7 MRPS18B RNF5 PSMB8 LSM2 C6orf47 BAG6 DDR1 NRM

Column: 41467_2018_4356_MOESM4_ESM.xlsx-Supplementary_Data_File_1-Unnamed_8
Caption: data from 20 cell lines. We identified recurrent amplifications and deletions, including deletions of 9p2**1**  Supplementary Data 1
Genes (129): SOBP AK9 ATG5 TSPYL1 COQ3 GJA1 AFG1L SMPD2 TBC1D32 TMEM244 PREP DCBLD1 CALHM5 FIG4 MTCL3 CENPW METTL24 SAMD3 GPRC6A RNF217 RSPH4A HACE1 CALHM6 PDSS2 RFX6 ASF1A AKAP7 LIN28B FYN SESN1 FAM162B FOXO3 THEMIS HS3ST5 FABP7 DSE SLC16A10 NCOA7 GPR6 RSPO3 HSF2 ZBTB24 GOPC CALHM4 PPIL6 RTN4IP1 CEP57L1 FBXL4 MARCKS HDDC2 TRMT11 TPD52L1 REV3L AMD1 NKAIN2 PNISR C6orf58 GTF3C6 CCNC MICAL1 HINT3 KIAA0408 TRAPPC3L SLC35F1 PLN TMEM200A MAN1A1 POU3F2 SLC22A16 FRK TRDN ARMC2 WASF1 MMS22L FAXC POPDC3 RNF146 MCM9 SIM1 SERINC1 NT5DC1 SNX3 PKIB LAMA2 SLC60A2 VGLL2 FAM229B PRDM13 CDC40 SCML4 TSPYL4 CD164 RWDD1 OSTM1 ECHDC1 CEP85L RFPL4B NUS1 LAMA4 PRDM1 CDK19 HEY2 L3MBTL3 KPNA5 ZUP1 ARHGAP18 QRSL1 POPDC1 COL10A1 CLVS2 FAM184A SEC63 TRAF3IP2 RPF2 PTPRK GRIK2 ASCC3 SMPDL3A ROS1 USP45 TUBE1 NR2E1 HDAC2 BEND3 CCN6 EPB41L2 MCHR2 DDO MTRES1

Column: 41467_2018_4356_MOESM4_ESM.xlsx-Supplementary_Data_File_1-Unnamed_9
Caption: data from 20 cell lines. We identified recurrent amplifications and deletions, including deletions of 9p2**1**  Supplementary Data 1
Genes (109): AKR1C1 HACD1 PFKP TMEM236 FRMD4A ARMC3 THNSL1 AKR1E2 CACNB2 CDC123 FAM107B IL15RA MEIG1 STAM DCLRE1C RBM17 CALML5 NSUN6 ST8SIA6 PIP4K2A OPTN LARP4B C1QL3 KLF6 COMMD3-BMI1 UPF2 OLAH PFKFB3 AKR1C4 ZMYND11 RPP38 VIM SKIDA1 NMT2 GTPBP4 PROSER2 MLLT10 CUBN ARL5B CAMK1D ENKUR CCDC3 TUBAL3 FBH1 MRC1 IL2RA ARHGAP21 SUV39H2 UCN3 UCMA MSRB2 USP6NL PHYH ANKRD16 CELF2 PTER ITGA8 FAM171A1 ASB13 TAF3 MINDY3 SEC61A2 CDNF EBLN1 SPAG6 ACBD7 PTF1A ITIH2 ITIH5 PITRM1 TUBB8 BEND7 MCM10 BMI1 DNAJC1 GATA3 AKR1C3 ADARB2 ATP5F1C WDR37 COMMD3 CALML3 KIAA1217 AKR1C8 NET1 ECHDC3 OTUD1 KIN TRDMT1 NEBL SLC39A12 NUDT5 GPR158 GDI2 PRTFDC1 IDI1 HSPA14 DIP2C TASOR2 PRPF18 SFMBT2 PLXDC2 AKR1C2 PRKCQ C10orf67 RSU1 DHTKD1 SEPHS1 IDI2

Column: 41467_2018_4356_MOESM4_ESM.xlsx-Supplementary_Data_File_1-Unnamed_10
Caption: data from 20 cell lines. We identified recurrent amplifications and deletions, including deletions of 9p2**1**  Supplementary Data 1
Genes (35): IRF2 ACSL1 FAT1 ANKRD37 SORBS2 CFAP97 FRG2 TLR3 SLC25A4 ZFP42 CFAP96 RWDD4 ING2 ENPP6 LRP2BP STOX2 CYP4V2 FAM149A CCDC110 PRIMPOL HELT CDKN2AIP KLKB1 TRIML2 CENPU DUX4 UFSP2 PDLIM3 TRIML1 CASP3 FRG1 TRAPPC11 MTNR1A SNX25 F11

Column: 41467_2018_4356_MOESM4_ESM.xlsx-Supplementary_Data_File_1-Unnamed_11
Caption: data from 20 cell lines. We identified recurrent amplifications and deletions, including deletions of 9p2**1**  Supplementary Data 1
Genes (43): GALNT9 SCARB1 ZNF84 AACS TMEM132C PGAM5 RFLNA ZNF664 ADGRD1 MMP17 CCDC92 ZNF26 ZNF10 FZD10 ANKLE2 PIWIL1 PUS1 ULK1 ZNF140 STX2 NCOR2 POLE ZNF605 DNAH10 SLC15A4 UBC FBRSL1 CHFR DDX51 P2RX2 EP400 TMEM132D ZNF268 RAN GOLGA3 SFSWAP GLT1D1 NOC4L BRI3BP TMEM132B PXMP2 RIMBP2 DHX37

Column: 41467_2018_4356_MOESM4_ESM.xlsx-Supplementary_Data_File_1-Unnamed_12
Caption: data from 20 cell lines. We identified recurrent amplifications and deletions, including deletions of 9p2**1**  Supplementary Data 1
Genes (23): CYB5D1 SENP3 KDM6B POLR2A SOX15 CD68 EIF4A1 TNFSF12 TP53 SAT2 FXR2 DNAH2 WRAP53 TMEM88 CHD3 ZBTB4 TNFSF12-TNFSF13 NAA38 ATP1B2 SHBG MPDU1 TNFSF13 EFNB3
